Paper: PMC5726313
Gene lists read by software from the paper's tables and supplementary files (Rummagene). Names were converted to human gene symbols, whatever the organism studied; row order is not kept.

Column: sdata2017185.nxml--Gene
Caption: curated information on human tissue specificity from UniProtKB/Swiss-Prot, the manually curated subset of UniProtKB. **Table 2**  Top20 validated super-conserved genesPAFAH1B2TRA2BTUBBDPYSL2SNRNP200RAB3AARL8ASF3A3UBE2Q1MTPNYWHAGDERL2YWHAQFGF9PTBP2MAGOHCDC42SE2HNRNPH1DYRK1ARUVBL2
Genes (20): ARL8A, CDC42SE2, DERL2, DPYSL2, DYRK1A, FGF9, HNRNPH1, MAGOH, MTPN, PAFAH1B2, PTBP2, RAB3A, RUVBL2, SF3A3, SNRNP200, TRA2B, TUBB, UBE2Q1, YWHAG, YWHAQ

Column: sdata2017185-s2.txt--human_gene
Caption: Supplementary S1
Genes (174): ACTL6A, ACTL6B, ACTR1A, AP2M1, ARCN1, ARF1, ARF5, ARF6, ARIH1, ARL8A, ASF1A, ATP1A3, ATP6V1B2, BRK1, BRSK1, C1QL3, C6orf62, CA10, CABP7, CACNG2, CACNG3, CAMK2N2, CAND1, CBLN1, CBX1, CDK9, CHIC2, CHRM1, CLTC, CNIH2, CNKSR2, CNOT7, COPB1, COPS2, CPLX2, CPNE9, CSTF1, CWC15, DDB1, DDX39B, DDX41, DDX46, DERL2, DHX15, DOK6, DPYSL2, DYRK1A, EFTUD2, EIF3D, EIF4A1, EIF4A3, ELAVL2, ELAVL3, ETF1, FBXL20, FGFR1OP2, GABARAP, GET3, GLRA2, GLYR1, GNB2, GOLGA7, GOLPH3, GOLT1B, GPM6A, GRB2, GRIA2, GRIA4, GRIN2B, HNRNPH1, HNRNPH3, HNRNPK, HNRNPR, HOXC9, HPCA, HPCAL4, IL1RAPL1, KDELR1, KDELR2, KLHL20, KLHL9, KPNB1, LDB1, LHX1, LINGO1, LRRC4C, LSM12, LSM8, MAGOH, MAPK1, MAU2, MSL2, MTPN, NAPB, NEDD8, NR2F2, ONECUT1, OTP, PAFAH1B2, PAX6, PCBP2, PDIK1L, PHF5A, PLP1, POU3F2, POU3F4, PPP2R1A, PPP3CA, PPP4C, PRKCG, PRPF3, PSMC1, PSMC5, PSMD2, PTBP2, PUM1, QRICH1, RAB10, RAB14, RAB1B, RAB35, RAB3A, RAN, RBM17, RBM18, RBM22, RBM8A, RNF2, RPL18A, RPRD1B, RUVBL2, SF3A3, SF3B1, SF3B4, SMAD5, SMU1, SNRNP200, SOX14, SP9, SPIN1, SPOP, SRGAP3, SRSF1, SRSF2, STAG2, STX1B, STXBP1, SUMO1, SUPT16H, SV2A, TIAL1, TLX3, TMEFF2, TMEM167B, TNNC1, TNPO3, TRA2A, TRA2B, TUBB, TUBB4A, TUBG1, U2AF2, U2SURP, UBE2H, UBE2M, UBE2Q1, VAMP2, VSNL1, WNT7A, XAB2, YWHAE, YWHAG, YWHAQ, ZIC1
